Gene lists read by software from the paper's tables and supplementary files (Rummagene). Names were converted to human gene symbols, whatever the organism studied; row order is not kept.

Genes (1165): AAMDC AAMP AARS1 AASDHPPT ABCD1 ABCD3 ABCE1 ABCF1 ABCF2 ACADM ACAP2 ACAT1 ACAT2 ACBD3 ACLY ACO2 ACP1 ACSL1 ACSL3 ACSL4 ACTB ACTG1 ACTR1A ADI1 ADRM1 ADSL AGL AGPS AGTRAP AHCY AHSA1 AHSG AIMP2 AIP AK2 AKAP12 AKR1B1 AKR7A2 ALB ALDH18A1 ALDH1A2 ALDH1L1 ALDH3A2 ALDH9A1 ALDOA ALYREF AMOT ANKEF1 ANKFY1 ANKRD28 ANKRD54 ANP32A ANP32B ANP32E ANXA11 ANXA2 ANXA5 ANXA6 AP1M1 AP2B1 AP2S1 AP3B1 AP3S1 APEX1 APMAP APOL2 APRT ARAF ARCN1 ARF4 ARF5 ARFGAP2 ARFIP1 ARFIP2 ARHGAP29 ARHGDIA ARHGEF2 ARL1 ARL6IP1 ARL6IP4 ARL6IP5 ARSH ASNS ATG2A ATIC ATP2A2 ATP5F1A ATP5F1B ATP5IF1 ATP6V1A ATXN10 ATXN2L BAG2 BASP1 BAX BCAP31 BCLAF1 BLOC1S2 BLTP3A BLVRA BOLA2 BRAT1 BTF3 BUB3 BYSL BZW2 C11orf98 C1QB C1QBP C1orf35 C4A C8orf33 CACYBP CAD CALD1 CALML5 CALR CALU CAMSAP3 CAND1 CANX CAP1 CAPN2 CAPNS1 CAPRIN1 CAPZA1 CAPZB CARM1 CAT CBLN1 CBR1 CBS CBX3 CCAR2 CCDC110 CCDC124 CCDC88A CCT2 CCT3 CCT4 CCT5 CCT6A CCT7 CCT8 CD2BP2 CDC37 CDC42 CDC42EP4 CDC5L CDK1 CDK5 CDKN2A CDX4 CENPI CEP170 CEP70 CFAP57 CFL1 CGGBP1 CHERP CHMP4A CHMP4B CHMP5 CHMP6 CHMP7 CHORDC1 CIAO2B CISD2 CKAP4 CKAP5 CKB CLASP2 CLIC1 CLINT1 CLNS1A CLPB CLTA CLTB CLTC CMAS CMBL CNBP CNN3 CNOT1 CNOT10 CNP COLGALT1 COMT COPA COPB1 COPB2 COPE COPG1 COPG2 COPRS COPS5 COPZ1 COQ8A COX17 CPNE3 CPT1A CPT2 CRKL CS CSDE1 CSE1L CSMD1 CSNK2A2 CSRP2 CTBP1 CTPS1 CTSZ CTTN CUL4B CYB5A CYB5R3 CYCS CYP51A1 DARS1 DBI DCAF8 DCTN1 DCTN2 DCTPP1 DDB1 DDOST DDT DDX1 DDX17 DDX20 DDX39B DDX3X DDX41 DDX46 DDX5 DDX6 DEK DENR DHCR24 DHCR7 DHRS7 DHX15 DHX9 DIAPH1 DIS3 DLD DNAAF5 DNAH1 DNAJA1 DNAJA2 DNAJA3 DNAJB1 DNAJB11 DNAJB6 DNAJC10 DNAJC7 DNAJC8 DNPH1 DPM1 DPM3 DPY19L1 DPY30 DPYSL3 DRG1 DSG1 DSP DSTN DTYMK DUSP3 DUSP9 DUT DYNC1H1 DYNC1I2 DYNC1LI1 DYNLRB1 E2F7 EDC4 EDF1 EEF1A2 EEF1B2 EEF1D EEF1G EEF2 EFTUD2 EIF1AX EIF2B4 EIF2S1 EIF2S2 EIF2S3 EIF3A EIF3B EIF3D EIF3E EIF3F EIF3G EIF3I EIF3J EIF3L EIF3M EIF4A1 EIF4A3 EIF4B EIF4E EIF4EBP1 EIF4G1 EIF4G2 EIF4H EIF5A EIF5B EIF6 ELAVL1 ELMOD2 ELOB ELOC EMD EML4 ENAH ENO1 EPB41L2 EPRS1 ERH ERO1A ERP29 ESD ESYT1 ETF1 ETFA ETFB EWSR1 EXOSC6 EXOSC8 EZR FABP5 FAF2 FAM114A2 FAM50A FANCD2 FANCI FAR1 FARSA FARSB FASN FAU FBXW9 FDPS FEN1 FH FHL1 FIS1 FKBP4 FKBP8 FLG2 FLNA FMN2 FMR1 FN3KRP FREM1 FRYL FSCN1 FUBP1 FUS FXR1 G3BP1 G3BP2 G6PD GAK GALK1 GANAB GAPDH GART GATAD2B GCN1 GDI1 GDI2 GEMIN2 GEMIN4 GEMIN5 GEMIN6 GEMIN7 GEMIN8 GET3 GIGYF2 GLO1 GLRX5 GLUD1 GLUL GMDS GMPPA GMPS GNAS GNB1 GORASP2 GPATCH4 GPHN GPI GPN1 GRHPR GRWD1 GSPT1 GSTM2 GSTM3 GSTO1 GSTP1 GTF2B GTF2F1 GTF2I GTSE1 H1-10 H1-2 H1-4 H4C1 HACD3 HACL2 HADHA HADHB HARS1 HAX1 HCFC1 HDDC2 HDGF HDLBP HDX HEBP1 HEBP2 HINT1 HINT3 HMGB1 HMGB2 HMOX2 HNRNPA1 HNRNPA2B1 HNRNPA3 HNRNPAB HNRNPC HNRNPD HNRNPF HNRNPH1 HNRNPK HNRNPM HNRNPU HNRNPUL1 HPRT1 HPX HRNR HSD17B10 HSD17B12 HSD17B4 HSDL1 HSDL2 HSP90AA1 HSP90AB1 HSP90B1 HSPA4 HSPA4L HSPA5 HSPA8 HSPA9 HSPB1 HSPD1 HSPE1 HSPH1 HTATIP2 HTATSF1 HUWE1 HYOU1 IARS1 IDH2 IGF2BP1 IGF2BP2 IGF2BP3 IGF2R IK ILF2 ILF3 ILKAP IMPDH2 IPO4 IPO5 IPO7 IPO8 IQCB1 IRS4 ISOC2 JPT1 JUP KARS1 KCTD12 KCTD17 KCTD2 KCTD5 KDM3B KHSRP KIAA1614 KIF11 KIF2A KIF2C KIF5B KPLCE KPNA1 KPNA2 KPNB1 KPRP KRT1 KRT10 KRT14 KRT16 KRT17 KRT2 KRT27 KRT5 KRT6A KRT6C KRT73 KRT78 KRT9 LAP3 LARP1 LARS1 LDHA LDHB LMAN2 LMF2 LMNB1 LOXHD1 LPCAT1 LRPPRC LRRC59 LRRCC1 LRRFIP1 LSM10 LSM11 LSM12 LSM14A LSM5 LSS LTV1 LUC7L2 LUC7L3 LYPLA1 LYZ MAGED1 MAGED2 MAGOHB MAP1B MAP4 MAPK1IP1L MAPK3 MAPKAP1 MAPRE1 MARCKS MARCKSL1 MAT2A MATR3 MCIDAS MCM2 MCM3 MCM4 MCM5 MCM6 MCM7 MCMBP MDH1 MDH2 MIF MLF2 MMS19 MOB2 MOGS MORC3 MOV10 MPRIP MRE11 MRPL12 MSH2 MSN MTDH MTHFD1 MTHFD1L MTHFD2 MTMR14 MTOR MTPN MYCBP MYH10 MYH14 MYH9 MYL6 NAMPT NAP1L1 NAP1L4 NAPA NASP NCAPD2 NCBP1 NCBP2 NDFIP1 NDRG1 NDUFAF2 NEDD8 NELFE NET1 NIT1 NKAP NOC4L NONO NOP14 NPEPPS NPM1 NPM3 NSDHL NSF NSFL1C NSUN5 NT5DC2 NTPCR NUCKS1 NUCLEOLIN NUDC NUDT21 NUDT5 NUP93 OAT OBI1 OGT OLA1 OPA1 OTUB1 P4HB PA2G4 PABPC1 PABPC4 PAFAH1B2 PAFAH1B3 PAICS PARK7 PARP1 PARS2 PCBP1 PCBP2 PCDH9 PCMT1 PCNA PCNP PCYOX1 PCYOX1L PCYT1A PDAP1 PDCD2 PDCD2L PDCD5 PDCD6 PDCD6IP PDIA3 PDIA4 PDIA6 PDLIM1 PDXDC1 PEBP1 PELO PFAS PFDN2 PFKFB3 PFKFB4 PFKL PFKM PFKP PFN1 PFN2 PGAM1 PGK1 PGM3 PGP PGRMC1 PGRMC2 PHF5A PHF6 PHGDH PHKA1 PHKA2 PHKB PHKG2 PHPT1 PITPNB PKM PKN2 PKN3 PLBD2 PLG PLIN2 PLIN3 PLS3 PNMA2 PNP POLD1 POLDIP3 POLR2H PON2 PPA1 PPAT PPIA PPIB PPIL4 PPM1B PPM1G PPOX PPP1CB PPP1CC PPP1R12A PPP1R7 PPP2R1A PPP2R1B PPP2R2A PPP6C PPP6R2 PRC1 PRDX1 PRDX2 PRDX3 PRDX5 PRDX6 PRKACB PRKAR1A PRKCSH PRKD1 PRKDC PRMT1 PRMT5 PRPF19 PRPF31 PRPF8 PRPS1 PRPSAP1 PRPSAP2 PRRC1 PRRC2C PRXL2A PSAT1 PSMA1 PSMA2 PSMA3 PSMA4 PSMA5 PSMA6 PSMA7 PSMB1 PSMB2 PSMB3 PSMB4 PSMB5 PSMB6 PSMC1 PSMC2 PSMC3 PSMC4 PSMC5 PSMC6 PSMD1 PSMD10 PSMD11 PSMD12 PSMD13 PSMD14 PSMD2 PSMD3 PSMD4 PSMD6 PSMD7 PSMD8 PSME1 PSME2 PSME3 PSMG1 PSPC1 PSPH PTBP1 PTGES2 PTGES3 PTMA PTPMT1 PTPN11 PYCR1 PYCR2 PYGL QKI QPCT RAB10 RAB13 RAB14 RAB18 RAB1A RAB1B RAB21 RAB2A RAB32 RAB34 RAB35 RAB39A RAB3GAP1 RAB3GAP2 RAB4A RAB5A RAB5B RAB5C RAB6A RAB6B RAB7A RAB8A RAB9A RAC3 RACK1 RAD23B RAI14 RAN RANBP1 RAP1A RAP1B RARS1 RAVER1 RBBP4 RBBP7 RBM10 RBM17 RBM22 RBM39 RBX1 RCC2 RCN1 RCN2 RDH11 REPIN1 RFC2 RFC3 RFC4 RGS7BP RHOA RHOC RHOG RIOK1 RNF126 RNGTT RNH1 RNPS1 RO60 ROCK1 RP9 RPA3 RPL10 RPL10A RPL11 RPL12 RPL13 RPL13A RPL14 RPL15 RPL18 RPL18A RPL19 RPL21 RPL22 RPL22L1 RPL23 RPL23A RPL24 RPL27 RPL27A RPL28 RPL29 RPL3 RPL30 RPL31 RPL32 RPL34 RPL35 RPL35A RPL36 RPL36AL RPL37A RPL38 RPL4 RPL5 RPL6 RPL7 RPL7A RPL8 RPL9 RPLP0 RPLP1 RPLP2 RPN1 RPN2 RPRD1B RPS10 RPS11 RPS12 RPS13 RPS14 RPS15 RPS15A RPS16 RPS17 RPS18 RPS19 RPS2 RPS20 RPS21 RPS23 RPS24 RPS25 RPS26 RPS27 RPS27A RPS27L RPS28 RPS29 RPS3 RPS3A RPS4X RPS5 RPS6 RPS7 RPS8 RPS9 RPSA RRM1 RRM2 RTCB RTN4 RTRAF RUVBL1 RUVBL2 S100A11 S100A8 S100A9 SACM1L SAE1 SAMHD1 SAR1A SARNP SART1 SART3 SCAMP2 SCAMP3 SCFD1 SCP2 SCYL1 SCYL2 SDE2 SEC13 SEC22B SELENOM SERBP1 SERPINH1 SET SF1 SF3B1 SF3B2 SF3B3 SF3B4 SF3B5 SF3B6 SFN SFPQ SGTA SH3GLB1 SH3GLB2 SKP1 SLK SMC1A SMC2 SMC4 SMN1 SNAP29 SNCA SNCB SND1 SNRNP200 SNRNP70 SNRPA SNRPD1 SNRPD2 SNRPD3 SNRPE SNRPF SNX2 SNX6 SPART SPIN1 SPIN3 SPINDOC SPTBN2 SRI SRM SRP14 SRP19 SRP54 SRP68 SRP72 SRP9 SRPK1 SRPRB SRRM2 SRRT SRSF1 SRSF2 SRSF3 SRSF6 SRSF7 SSB SSBP1 STAU1 STIP1 STK38 STK38L STMN1 STRAP STT3A STX17 STX5 SUB1 SUGT1 SUPT16H SURF4 SYAP1 SYNCRIP TACC1 TAF1D TAF4 TAGLN2 TALDO1 TARDBP TARS1 TARS2 TBC1D4 TBCA TBCB TCP1 TFRC THEM6 THOC2 THRAP3 TIMCC TIMM44 TIPRL TKT TLN1 TMC2 TMED10 TMED9 TMEM109 TMEM200A TMEM263 TMEM33 TMPO TMSB10 TMT1A TMX1 TNPO1 TOM1 TOP1 TOR1AIP1 TPD52 TPD52L1 TPD52L2 TPI1 TPM1 TPM3 TPR TPT1 TRAFD1 TRAP1 TRIM21 TRIM27 TRIM28 TRIM4 TRIM65 TRIP11 TRIP13 TRIP6 TRMT1 TRMT1L TSN TTC27 TUBA1C TUBA4A TUBAL3 TUBB TUBB2A TUBB2B TUBB4A TUBB4B TUBB6 TUBB8 TUFM TWF1 TXN TXNDC12 TXNDC5 U2AF1 U2AF2 U2SURP UACA UBA1 UBA6 UBAP2L UBE2K UBE2M UBL4A UBR5 UCHL1 UCHL3 UCHL5 UCK2 UGGT1 UPF1 USO1 USP10 USP15 USP5 USP7 USP9X UTS2 VAPA VAPB VARS1 VAT1 VCL VCP VPS13A VPS13C VPS13D VPS35 VTA1 VTN WARS1 WDR26 WDR77 XIRP1 XPO1 XPO5 XRCC5 XRCC6 XRN2 YARS1 YBX1 YBX3 YIPF4 YIPF5 YKT6 YTHDF2 YWHAB YWHAE YWHAG YWHAH YWHAQ YWHAZ YY1 ZC3H15 ZC3HAV1 ZMPSTE24 ZNF24 ZNF518B ZNF546 ZNF622 ZRANB2 ZW10
Column: 41586_2023_5820_MOESM12_ESM.xlsx-Identified_Peptides-Gene_names; 41586_2023_5820_MOESM12_ESM.xlsx-All_peptide_Data-Gene_names
Caption: isoforms (Extended Data Fig. 10a and Supplementary Table 8). Using the AlphaFold structure prediction tool3**9**  Mass spectrometry analysis for MPRIP isoforms

Genes (615): AARS1 ABCD1 ABCD3 ABCF1 ACAT1 ACLY ACO2 ACSL3 ACSL4 ACTB ADI1 ADRM1 AGL AGPS AHCY AHSA1 AIP AK2 AKAP12 AKR1B1 ALDH1L1 ALDH3A2 ALDOA ALYREF AMOT ANP32A ANP32B ANXA5 ANXA6 APOL2 APRT ARCN1 ARF4 ARHGDIA ARHGEF2 ARL1 ATIC ATP5F1A ATXN10 BASP1 BCAP31 BLVRA BOLA2 C1QBP C1orf35 CACYBP CAD CALD1 CALR CALU CAMSAP3 CAND1 CANX CAPNS1 CAPZA1 CAPZB CARM1 CBR1 CBS CBX3 CCDC88A CCT2 CCT3 CCT4 CCT5 CCT6A CCT7 CCT8 CDC37 CDC42 CDC42EP4 CDK5 CEP170 CFL1 CHERP CHMP6 CKAP4 CKAP5 CKB CLASP2 CLINT1 CLNS1A CLPB CLTA CLTC CMAS CMBL CNBP CNN3 CNP COMT COPA COPB1 COPB2 COPE COPG1 COPG2 COPZ1 COQ8A CRKL CS CSE1L CTPS1 CTTN CYB5R3 DARS1 DCTN2 DCTPP1 DDB1 DDOST DDX1 DDX17 DDX20 DDX41 DDX5 DHCR7 DHRS7 DHX15 DHX9 DIAPH1 DIS3 DLD DNAAF5 DNAJA1 DNAJA2 DNAJB1 DNAJB11 DNAJC10 DNAJC7 DSP DSTN DYNC1H1 DYNC1I2 DYNC1LI1 E2F7 EDC4 EDF1 EEF1D EEF1G EEF2 EIF2S1 EIF3A EIF3D EIF3E EIF3I EIF3L EIF4A3 EIF4B EIF4G1 EIF4G2 ELOB EMD ENO1 EPRS1 ERH ESYT1 ETFB EWSR1 EXOSC6 EXOSC8 EZR FAF2 FAM114A2 FARSA FASN FHL1 FKBP4 FLNA FUBP1 FXR1 G3BP1 G6PD GANAB GAPDH GART GCN1 GDI2 GEMIN2 GEMIN4 GEMIN5 GEMIN6 GEMIN7 GEMIN8 GIGYF2 GLO1 GMPPA GNB1 GPI GSTM2 GSTO1 GSTP1 H1-10 H1-2 H4C1 HADHA HAX1 HDX HMGB1 HMOX2 HNRNPAB HNRNPC HNRNPD HNRNPF HNRNPH1 HNRNPK HNRNPM HNRNPU HPRT1 HSD17B10 HSD17B12 HSD17B4 HSDL2 HSP90AA1 HSP90AB1 HSP90B1 HSPA4 HSPA5 HSPA8 HSPA9 HSPB1 HSPD1 HSPE1 IARS1 IDH2 IGF2BP1 IGF2BP2 IGF2BP3 IGF2R ILF2 ILF3 IMPDH2 IRS4 JUP KARS1 KCTD12 KCTD17 KCTD2 KCTD5 KHSRP KIF11 KIF2C KIF5B KPNA2 KPNB1 KPRP LARP1 LARS1 LDHA LDHB LMAN2 LRRC59 LSM14A LSS LUC7L2 LUC7L3 MAGED1 MAGED2 MAP1B MAP4 MARCKS MARCKSL1 MCM3 MCM5 MCM6 MCM7 MDH1 MDH2 MMS19 MOB2 MOGS MOV10 MPRIP MTDH MTHFD1 MTMR14 MYCBP MYH10 MYH9 MYL6 NAMPT NAP1L1 NAP1L4 NDRG1 NDUFAF2 NKAP NONO NPEPPS NPM1 NSDHL NSF NTPCR NUCLEOLIN NUDC OAT OBI1 OLA1 OPA1 OTUB1 P4HB PA2G4 PABPC1 PABPC4 PAICS PARK7 PARP1 PCBP1 PCBP2 PCMT1 PCNA PCYT1A PDCD5 PDIA3 PDIA4 PDIA6 PEBP1 PFAS PFKFB3 PFKL PFKM PFKP PFN1 PFN2 PGK1 PGRMC1 PHF5A PHGDH PHKA1 PHKA2 PHKB PHKG2 PKM PKN2 PKN3 PLBD2 PLG PLIN2 PLIN3 PLS3 PPA1 PPIA PPM1B PPM1G PPP1R12A PPP2R1A PPP2R2A PPP6C PRDX1 PRDX2 PRDX6 PRKCSH PRKDC PRMT5 PRPF19 PRPF31 PRPS1 PRPSAP2 PSAT1 PSMA1 PSMA2 PSMA3 PSMA4 PSMA5 PSMA6 PSMA7 PSMB1 PSMB2 PSMB3 PSMB4 PSMB5 PSMB6 PSMC1 PSMC2 PSMC3 PSMC4 PSMC5 PSMC6 PSMD1 PSMD11 PSMD12 PSMD13 PSMD2 PSMD3 PSMD4 PSMD6 PSMD7 PSMD8 PTBP1 PTGES2 PTGES3 PTMA PYGL QKI RAB10 RAB14 RAB18 RAB1A RAB21 RAB35 RAB3GAP1 RAB3GAP2 RAB5B RAB5C RAB6A RAB7A RAB8A RACK1 RAN RANBP1 RAP1B RARS1 RAVER1 RBBP4 RBM10 RBM39 RCC2 RCN1 RCN2 RDH11 RFC2 RFC3 RHOA RHOG RIOK1 RNF126 RPL10 RPL10A RPL11 RPL12 RPL13 RPL14 RPL15 RPL18 RPL18A RPL19 RPL21 RPL22 RPL22L1 RPL23 RPL23A RPL24 RPL27 RPL27A RPL28 RPL29 RPL3 RPL30 RPL31 RPL32 RPL34 RPL35 RPL35A RPL36 RPL38 RPL4 RPL5 RPL6 RPL7 RPL7A RPL8 RPL9 RPLP1 RPLP2 RPN1 RPN2 RPS11 RPS12 RPS13 RPS14 RPS15 RPS15A RPS16 RPS17 RPS18 RPS19 RPS2 RPS20 RPS23 RPS24 RPS25 RPS27 RPS27L RPS28 RPS29 RPS3 RPS3A RPS4X RPS5 RPS6 RPS7 RPS8 RPS9 RPSA RTCB RTN4 RTRAF RUVBL1 RUVBL2 S100A11 SACM1L SAR1A SARNP SCAMP3 SCFD1 SCP2 SEC22B SERPINH1 SF1 SF3B1 SF3B2 SF3B3 SF3B6 SFPQ SH3GLB1 SMC1A SMC4 SNCA SNRNP70 SNRPD1 SNRPD2 SNRPD3 SNRPE SNRPF SPART SPIN1 SPINDOC SRM SRP14 SRP54 SRP68 SRP72 SRPRB SRRM2 SSB SSBP1 STAU1 STIP1 STK38 STK38L STMN1 STRAP SUB1 SUPT16H SYAP1 SYNCRIP TAGLN2 TARS1 TBCA TCP1 TFRC THRAP3 TIMM44 TKT TLN1 TMED10 TMED9 TMEM263 TMPO TMX1 TNPO1 TOP1 TPD52L1 TPD52L2 TPI1 TPM3 TPR TRAFD1 TRAP1 TRIM21 TRIM28 TRIM4 TRIP11 TUBA1A TUBA1B TUBA4A TUBB TUBB2B TUBB4A TUBB4B TUBB6 TUBB8 TUFM TXN TXNDC12 TXNDC5 UBA1 UBAP2L UBE2M UBL4A UCHL1 UGGT1 UPF1 USP9X VAPA VAPB VAT1 VCP VPS13A VPS13C WARS1 WDR77 XPO1 XRCC5 XRCC6 YARS1 YBX1 YBX3 YKT6 YWHAB YWHAE YWHAG YWHAH YWHAQ YWHAZ ZC3HAV1 ZRANB2
Column: 41586_2023_5820_MOESM12_ESM.xlsx-MPRIP202_-_Empty_plasmid-Gene_names; 41586_2023_5820_MOESM12_ESM.xlsx-MPRIP205_-_Empty_plasmid-Gene_names; 41586_2023_5820_MOESM12_ESM.xlsx-MPRIP205_-_MPRIP202-Gene_names
Caption: isoforms (Extended Data Fig. 10a and Supplementary Table 8). Using the AlphaFold structure prediction tool3**9**  Mass spectrometry analysis for MPRIP isoforms

Genes (262): AAK1 ACVR1 ACVR1B ACVR2A ACVR2B AKT1 AKT2 AKT3 ATM ATR AURKA BCKDK BMP2K BMPR1A BMPR1B BMPR2 BRAF BRSK1 BRSK2 BUB1 CAMK1D CAMK1G CAMK2A CAMK2B CAMK2D CAMK2G CAMK4 CAMKK1 CAMKK2 CDC42BPA CDC42BPB CDC7 CDK1 CDK10 CDK12 CDK13 CDK14 CDK16 CDK17 CDK18 CDK19 CDK2 CDK3 CDK4 CDK5 CDK6 CDK7 CDK8 CDK9 CDKL1 CDKL5 CHEK1 CHEK2 CHUK CILK1 CIT CLK1 CLK2 CLK3 CLK4 CSNK2A1 CSNK2A2 DAPK1 DAPK2 DAPK3 DCLK1 DCLK2 DSTYK DYRK1A DYRK1B DYRK2 DYRK3 DYRK4 EEF2K EIF2AK1 EIF2AK2 EIF2AK3 EIF2AK4 ERN1 FAM20C GAK GCK GRK1 GRK2 GRK3 GRK4 GRK5 GRK6 GRK7 GSK3A GSK3B HASPIN HIPK1 HIPK2 HIPK3 HIPK4 HUNK IKBKB IKBKE IRAK1 IRAK4 LATS1 LATS2 LRRK2 MAK MAP2K1 MAP2K2 MAP2K5 MAP3K1 MAP3K10 MAP3K11 MAP3K15 MAP3K19 MAP3K2 MAP3K20 MAP3K21 MAP3K3 MAP3K5 MAP3K6 MAP3K9 MAP4K1 MAP4K4 MAP4K5 MAPK1 MAPK10 MAPK11 MAPK15 MAPK3 MAPK7 MAPK8 MAPK9 MAPKAPK2 MAPKAPK3 MAPKAPK5 MARK1 MARK2 MARK3 MARK4 MASTL MELK MINK1 MKNK1 MKNK2 MOK MOS MST1 MTOR MYLK MYLK3 MYLK4 MYO3A MYO3B NEK1 NEK11 NEK2 NEK3 NEK4 NEK5 NEK6 NEK7 NEK8 NEK9 NIM1K NLK NUAK1 NUAK2 OSR1 PAK1 PAK2 PAK3 PAK4 PAK5 PAK6 PASK PBK PDK1 PHKG1 PHKG2 PIM1 PIM2 PIM3 PINK1 PKN1 PKN2 PKN3 PLK1 PLK2 PLK3 PLK4 PRKACA PRKACB PRKCA PRKCB PRKCD PRKCE PRKCG PRKCI PRKD1 PRKD2 PRKD3 PRKDC PRKG1 PRKG2 PRKX RAF1 RIPK1 RIPK2 RIPK3 RIPK4 ROCK1 ROCK2 RPS6KA2 RPS6KA3 RPS6KA4 RPS6KA5 RPS6KA6 SBK1 SGK1 SGK3 SIK2 SIK3 SLK SMG1 SNRK SRPK1 SRPK2 SRPK3 STK10 STK11 STK17A STK24 STK25 STK26 STK3 STK32B STK32C STK33 STK38L TAOK2 TBK1 TGFBR1 TGFBR2 TLK1 TLK2 TNIK TP53RK TRPM6 TRPM7 TSSK1B TSSK2 TSSK6 TTBK1 TTBK2 TTK UHMK1 ULK1 ULK2 VRK1 VRK2 WNK1 WNK3 WNK4
Column: 41586_2023_5820_MOESM11_ESM.xlsx-MPRIP_included_ex_23_S1014-kinase; 41586_2023_5820_MOESM11_ESM.xlsx-MPRIP_included_ex_23_S1016-kinase; 41586_2023_5820_MOESM11_ESM.xlsx-MPRIP__included_ex_23_S1022-kinase; 41586_2023_5820_MOESM11_ESM.xlsx-MPRIP__included_ex_23-T1025-kinase; 41586_2023_5820_MOESM11_ESM.xlsx-MPRIP_skipped_ex_23_S1014-kinase; and 3 more
Caption: in the unique sequence of each MPRIP isoform using a serine-threonine kinome analysis prediction tool3**8**  Serine-threonine kinome analysis for MPRIP isoforms

Paper: PMC10156590 (part 2 of 2)
